Paper: PMC6664870
Source: Rummagene, which extracts columns of genes from supplementary tables. Genes are given as human symbols even where the study used another organism, and not in the table's order.

Column: Table_1.XLSX-Up-Unnamed_0
Caption: All datasets generated for this study are included in the manuscript and/or the **Supplementary Files**  EI24 knockdown in pancreatic cancer cells  Click here for additional data file
Genes (57): TRIM11 CAMK2N1 XPNPEP3 RAC2 ARID3B MAN1B1 SAMD4A POLR3G SEPSECS SLF2 PMPCA NAF1 ICOSLG IKZF4 TCF15 ARHGEF15 MYH3 MED23 CYCS HELB SMTN UTP11 DUSP5 TOR1AIP2 ZNF391 AKR7L FOS IRAK2 GBX2 PIGL BLZF1 IL20RB HBEGF CENPI SYNE4 RASSF2 ALPL MFSD2A GIPR PLAUR PDE2A TNRC6C CD68 LANCL3 RPL28 KRTAP12-2 PHLDA2 NECAP1 SECISBP2L USP31 ZNF222 CLDN12 PPP3R1 SYNPO GPS2 ZNF69 ACTMAP

Column: Table_1.XLSX-down-Unnamed_0
Caption: All datasets generated for this study are included in the manuscript and/or the **Supplementary Files**  EI24 knockdown in pancreatic cancer cells  Click here for additional data file
Genes (78): YPEL2 SH3YL1 AQP11 IRS1 LRRC24 CNTNAP3 CHST6 RIMKLA CLIP3 DSEL ZNF395 CADM2 LPIN3 ACTMAP HOXA4 SSPN IL13RA1 TBC1D19 ZNF575 SSBP2 EFCAB3 PBXIP1 BMPR2 BCKDHB EPHA4 PYGL CYP2U1 PDIA3 KLHL3 ABCA5 ZMAT1 EGFR ATP9A ANAPC16 MMP23B ZNF862 C1orf53 IL17RB NANOS3 TENT5A YPEL1 KAZALD1 GSN MEIG1 MFGE8 CFAP96 MAP2K6 KLLN MKNK2 PPP1R3G TXNIP ANKEF1 PDK1 MXI1 DENND1A LHPP NOL3 ADGRL3 FAHD1 ATP11B ANTXR1 ARSD ACACB SERGEF PEX11G FTCDNL1 EI24 RETSAT B3GALT6 ULK2 SPAG4 ABHD14A SERPINA3 DCPS SLC25A21 COQ9 TRPC1 P4HA1
